Paper: PMC7726116
Source: Rummagene, which extracts columns of genes from supplementary tables. Genes are given as human symbols even where the study used another organism, and not in the table's order.

Column: fcell-08-577784.nxml--Symbol; Data_Sheet_5.XLS-Sheet0-2000-2020_QIAGEN_All_rights_reserved
Caption: SMARCA4, SMARCC1, and ULK1 involved in AMPK pathway were discovered via IPA signaling analysis (**Table 3**)  Description of identified molecules in the AMPK pathwayACACAARID1ACRTC2EEF2KELAVL1FASNHMGCRIRS1IRS2MAP2K3MAP3K7MAPK1PHF10PIK3C2APPM1HPPP2R5EPRKAA1PRKACAPRKAR1APRKAR1BRAB1ARAB8ARPS6KB1SMARCA4SMARCC1ULK1
Genes (26): IRS1, RAB1A, RPS6KB1, PRKAA1, EEF2K, FASN, SMARCA4, PRKAR1B, ULK1, HMGCR, SMARCC1, ACACA, PIK3C2A, IRS2, MAP3K7, PPP2R5E, PHF10, ARID1A, PRKAR1A, PPM1H, CRTC2, MAPK1, RAB8A, MAP2K3, ELAVL1, PRKACA

Column: Data_Sheet_2.XLSX-supp_dep-Symbol
Caption: Click here for additional data file
Genes (519): RIC8B, OSBPL11, MAP1A, PRR12, ACACA, RAB11FIP5, LMBRD1, THOC2, RREB1, GFPT1, ARFGAP1, STT3B, UFD1, FAM117A, MIS18BP1, SPEN, NCOR1, EEF2K, TASOR, ZMYND8, PRPF38A, DHX36, MYH9, NSD2, FLCN, PSRC1, DNAJA2, ZNF639, BRPF3, COIL, GAPVD1, RSRC1, ANAPC1, RSRC2, MICALL1, TOE1, SUDS3, UHRF1, LARP7, OTUD4, GPKOW, EPPK1, CFAP97, PHF3, WDR44, ZSWIM8, SPG21, CERS2, DDX20, PRKACA, RBBP6, ZC3H4, KMT5A, FNBP1, PPP1R11, VIM, UBE2E2, CHD3, GATAD2A, BAIAP2, FCHO2, ZNF687, MCM2, ZBTB7A, NAA10, MTSS2, NUCKS1, KIAA0930, LMNA, DCAF8, MSH6, PATL1, PABPN1, LRRFIP1, PSME3, PHF14, INTS3, AFF4, VCPIP1, TP53, STUB1, KMT2D, RPS6KA5, MAX, UTP3, HNRNPD, RAB34, PLEKHG3, TBC1D4, KLC1, USF2, MFAP1, KANK2, SF3B2, GSE1, MYBBP1A, ARHGEF18, ERCC6L, FRMD8, AKAP12, BMS1, ATXN2L, PLEKHF2, PKN1, SRSF7, GTF2F1, RAB8A, DDX54, TNS3, NFRKB, KMT2A, PBK, DACT3, ZMYM2, IWS1, UFL1, AKAP1, NUMA1, IRF2BP2, MAP2, SMARCA4, SHTN1, RCOR3, CTTN, THOC5, KDM4B, ZMYM4, TOP2A, NEMF, DIDO1, NDRG1, KRI1, KIAA1671, BCLAF1, TUBA1C, LMNB2, PLEKHA5, NHERF1, TAGLN2, TCOF1, FAM76B, KIF23, CDK12, BAZ1B, ZRANB2, LARP1B, ESRRA, RTN4, SLF2, GOLIM4, RSF1, PHIP, ZFC3H1, ERC1, ANKS1A, SCRIB, LEMD2, SYNE1, COASY, RTF1, TTF2, ACIN1, SLC39A7, NEMP1, SLC3A2, KHSRP, FTSJ3, UNG, NAP1L1, ANKRD11, GPSM1, PRKAR1B, MARCKS, STK3, NOP14, HMGA2, YBX3, COL17A1, SART1, ZNF106, PTPN2, RANBP2, ESF1, GPATCH4, IRS1, LIG1, H2AX, DDX21, SGTA, EFNB1, BMP2K, NOP2, SON, BAG3, ESPL1, ZFP36L2, EMD, POLR2A, PRPF6, RPL14, DDX41, CHEK1, HAUS6, RIC8A, MDC1, BCL2L12, PACS1, MAP2K3, TMCC3, BOD1L1, MYL12A, PRPF38B, TTK, CDCA2, RANBP3, CAMSAP3, SF3B1, SLC38A1, DKC1, SFMBT1, SLC38A12, C1orf226, NVL, SACK1H, TWF1, CCDC137, SPAG9, PIK3C2A, ZFAND3, HNRNPAB, PI4KB, AATF, DNMT3A, FAM53C, FTH1, MADD, DGCR8, NAP1L4, TRIP10, TAB2, SKA3, SFSWAP, RRP1B, AKIRIN1, TRA2A, SRSF8, SRFBP1, EEF1D, ARHGAP11A, RBM17, CNOT12, ARHGEF10, EPRS1, SNTB2, NKTR, TOR4A, TSR3, RAB11FIP1, SHC1, STK10, SSRP1, CCDC9B, USP15, KPNA2, TERF2, STRN3, LASP1, TRIP12, ASAP1, DNM1L, DYNC1LI2, GPATCH8, NOC2L, KAT7, DEK, LMO7, MAGEA1, NUP107, BAG6, NUP214, RIF1, HNRNPA3, CGGBP1, MASTL, RPS6KA1, CBX3, FBXO31, NFATC2IP, RBM25, CACTIN, NUP155, DFFA, THRAP3, PPAN, CENPF, RPS6KC1, ATP2B1, DSG2, NSMCE3, SUMO1, MTDH, RBM15, CENPC, RBM15B, RICTOR, ZNF318, TRIM32, ARL6IP4, NUP98, TP53BP1, SLAIN2, UBE4B, CAMSAP2, LEO1, AFAP1, GPHN, ATP6V0A2, RALGAPA2, CCDC86, RECQL, TRIM44, CHAMP1, ARHGAP12, ACLY, TOR1AIP1, KIF4A, CDK2, SEC16A, PPP1R2, UTP14A, TRIO, INCENP, MRGBP, LSM14A, PCF11, SUB1, ALS2, ZZZ3, PDS5B, ZFPM1, MAP4, MCRS1, CBX5, PRPF31, TFAP4, EIF1, PCDH7, PRRC2A, TOM1, PTPN12, MIDEAS, MIGA2, CD2BP2, CIC, STMN1, RERE, CSTF3, PRP4K, AKAP8, SMARCAL1, FLNB, SUV39H1, RBM10, ENSA, EPB41L2, ZFAND5, AHNAK2, KRT8, TJP1, AHDC1, BUB1B, AFDN, FAM133B, CHRAC1, PHF12, MYO15B, FKBP15, TICRR, PNKP, TMEM209, AHNAK, CEP55, PHF23, OBI1, PPP1R18, HERC2, CDC23, TRAFD1, NOPCHAP1, YTHDC1, YY1, PHF2, SETD2, DPF2, SERBP1, PPP1R7, GATAD2B, HEXIM2, ELAVL1, KANSL2, VDAC1, DHX29, TBC1D5, SRRM2, PPM1H, FGD6, NUFIP2, CCAR2, KCTD15, KPNA4, KIF20A, TEX2, TRA2B, MARVELD2, CSNK1A1, NUP188, MAGED2, JPT1, DYNC1I2, ICE1, NUP133, CRTC2, SCAF8, HMGA1, AAK1, MISP, NCOR2, HDGFL2, UBE2O, TAOK2, MYO18A, KLF2, KRT5, ARHGAP5, AHCTF1, GBF1, JUNB, KIDINS220, ACAP2, ZC3HC1, GINS2, HNRNPC, HSPB1, MAK16, NHSL3, DDX42, ARFIP1, EPS15L1, CAV2, NOSIP, TMPO, NUCLEOLIN, CTNND1, CDK17, ARHGEF2, CBLB, MAP2K2, ULK1, DHX16, TMEM185A, ALKBH5, SRCAP, SACK1D, USP20, MKI67, BRAP, STIM2, STARD13, ITPRID2, MAP3K7, U2SURP, TMEM201, CCNL1, NSMCE4A, MTMR12, NCOA5, MATR3, SNRNP200, EFHD2, CPAP, ATXN7L3, CDC42EP4, PHRF1, EIF2A, AKAP13, USP10, NUP210, RRP8, WIZ, ZC3H18, BRWD3, CWC22, POLA2, COBLL1, RB1, GCC2, ZNF185, PNISR, ELF1, STIP1, OCLN, PKP3, PDCD5, PPIG, GRB10, MPHOSPH10, DLGAP4, RSL1D1, NIFK, MED13, PLEC, SSR1, RFC1, ANKLE2, QSOX2, RALGAPA1, ZC3H13, FASN, ACBD5

Column: Data_Sheet_4.XLS-Sheet0-2000-2020_QIAGEN_All_rights_reserved
Caption: MED1, PIK3C2A, RB1, TOPBP1, and TP53 were identified in p53 pathway (Table 2 and **Supplementary Table 4**)  Click here for additional data file
Genes (10): HDAC1, CSNK1D, CHEK1, RB1, CCNK, PIK3C2A, MED1, CDK2, TOPBP1, TP53
